Gene lists read by software from the paper's tables and supplementary files (Rummagene). Names were converted to human gene symbols, whatever the organism studied; row order is not kept.

Genes (30): LRRC4C, DLG2, LRFN5, NPLOC4, KCNQ5, RASGRF1, SHISA6, BICC1, DLX1, PRSS56, RDH5, SFRP1, ZIC2, RBFOX1, PZP, TCF7L2, B4GALNT2, TJP2, GPR25, PDE11A, ZBTB38, BMP4, KCNMA1, RGR, LAMA2, EHBP1L1, SETMAR, ANTXR2, BMP3, QKI
Column: 417_2024_6395_MOESM1_ESM.pdf-1-Genes_associated_with_refractive_error

Genes (11): FGF9, IGFBP5, INTS6, HUS1, RNLS, THBS4, ADAMTS20, KAZALD1, FBN1, WNT7B, CHRND
Column: 417_2024_6395_MOESM1_ESM.pdf-3-Genes_associated_with_refractive_error

Genes (6): BMP2, PTPRR, THBS4, GJD2, SIX6, GRIA4
Column: 417_2024_6395_MOESM1_ESM.pdf-5-Genes_associated_with_refractive_error

Genes (17): LRRC4C, ZNF543, RDH5, RASGRF1, ELP6, CNNM2, BMP2, AXIN1, PRSS56, ZMAT4, SNTB1, WNT7B, GLRA1, ZNRF3, RBP3, VIPR2, KCNQ5
Column: 417_2024_6395_MOESM1_ESM.pdf-6-Nearest_gene

Paper: PMC11106185
